Paper: PMC11078061
Source: Rummagene, which extracts columns of genes from supplementary tables. Genes are given as human symbols even where the study used another organism, and not in the table's order.

Column: mjad073.nxml-Table_1-Hepatokine
Genes (5): ANGPTL3, FGF21, LECT2, SELENOP, SERPINF1
